Paper: PMC6173564
Source: Rummagene, which extracts columns of genes from supplementary tables. Genes are given as human symbols even where the study used another organism, and not in the table's order.

Column: ao8b00803.nxml--Unnamed_0
Caption: each formulation (F1–F9) was calculated in terms of percentage yield, and is shown in **Table 3**  Formulation Variables, % Yield, Particle Size d (0.5), Polydispersity Index, % Drug Entrapment Efficiency, and Equilibrium Water Uptake in pH 1.2 and 6.8aformulation codeF1F2F3F4F5F6F7F8F9
Genes (7): ATP5PF F2 F3 F5 F7 F8 F9
